Gene lists read by software from the paper's tables and supplementary files (Rummagene). Names were converted to human gene symbols, whatever the organism studied; row order is not kept.

Genes (7): CYP1A1, PIR, AKR1B10, CYP1B1, NQO1, TRPV4, ALDH3A1
Column: 204_2026_4475_MOESM1_ESM.pdf-1-Gene_of_interest

Paper: PMC13593732
